Paper: PMC4772456
Source: Rummagene, which extracts columns of genes from supplementary tables. Genes are given as human symbols even where the study used another organism, and not in the table's order.

Column: 13046_2016_313_MOESM7_ESM.docx-0-Unnamed_0
Genes (17): LAMA2 WNT5A CXCL8 FGF13 EGFR ETS1 COL4A1 MMP1 MCAM MECOM TPR CCND1 IL6 FGF2 KITLG PTGS2 STAT1
